Paper: PMC11666744
Gene lists read by software from the paper's tables and supplementary files (Rummagene). Names were converted to human gene symbols, whatever the organism studied; row order is not kept.

Column: 41392_2024_Article_2069.nxml-Table_2-Unnamed_2
Genes (26): BMP10, BMP2, BMP4, FGF1, FGF10, FGF16, FGF2, FGF4, FGF7, FGF8, FGF9, GATA4, HAND1, HAND2, ISL1, MEF2C, NKX2-5, PITX2, TBX1, TBX18, TBX2, TBX20, TBX3, TBX5, TCF21, WT1
